Paper: PMC13600801
Source: Rummagene, which extracts columns of genes from supplementary tables. Genes are given as human symbols even where the study used another organism, and not in the table's order.

Column: v1.xml-Table_2-Gene_symbol
Genes (14): ZIC1, PSEN2, SCN11A, POLDIP3, RXRB, LIPE, PPP1R14D, GLI3, HMGCS1, AKR7A3, PTPRO, CLN8, INSIG1, BLVRB

Column: v1.xml-Table_3-Gene_symbol
Genes (14): PSTPIP2, RUNX1T1, FBLN1, KMT2A, SMN1, ZNF236, ADD3, NF1, PIK3R1, ANKH, NR1D2, RAD51, PURB, SPTBN1
